Paper: PMC13654048
Gene lists read by software from the paper's tables and supplementary files (Rummagene). Names were converted to human gene symbols, whatever the organism studied; row order is not kept.

Column: mmc1.xlsx-Table_S4-Unnamed_2
Genes (336): ABCB4, ABHD12B, ABRAXAS1, ABTB3, ACE2, ADAM33, ADAMTS15, ADAMTS19, ADAMTS5, ADAMTSL1, ADAP1, ADGRG2, AJAP1, AK8, AKR1B10, AKR1C1, ALDOC, ALKBH2, AMH, AMOT, ANG, ANGPTL8, AP1S2, APCDD1, ARL6IP6, ART3, ART4, ARX, ATF3, ATL2, ATP13A4, B3GALNT1, B3GAT1, B4GALNT2, BACE2, BAMBI, BDP1, BNIPL, BRINP1, C11orf86, C11orf96, C12orf57, C17orf107, C2orf68, C8orf33, C8orf82, CADM3, CALB2, CAPN8, CBR3, CCDC190, CCL19, CCN2, CDH17, CEL, CFAP74, CHCHD2, CLDN16, CLVS1, CMKLR2, CNST, CNTN3, COL11A1, COQ8A, CORO2A, CPS1, CR1L, CRISPLD2, CRP, CRTAC1, CSMD3, CSRP1, CST1, CTNNA2, CUX2, CXCL13, CXCL9, CYP26A1, CYP2C18, CYP2C9, CYP3A4, CYP4B1, DDIT4L, DEFA5, DIO1, DKK1, DKK4, DNAH10, DNAI3, DOC2A, DPT, ECM1, EEF1A2, EFCAB13, EGR4, EIF2A, ENHO, EPPIN, ERVMER34-1, ESRRB, EXOSC5, FAM133A, FAM184B, FAM3D, FASLG, FDXR, FGA, FGF14, FGF19, FGF9, FIBIN, FILIP1, FMO3, FNIP2, FOS, FOSB, FOXD1, FOXH1, FOXS1, GABBR2, GABRA3, GADD45B, GALNT15, GBP5, GMPR, GNLY, GOLGA8R, GPC3, GPR183, GPR83, GRIN2B, GRIN3A, GSC, GTSF1, HEATR4, HES7, HHIP, HILPDA, HLA-G, HOXC4, HOXC6, HOXC8, HOXC9, HP, HPGD, HPR, HSD17B6, HSD17B8, HTR2A, IFNG, IGFBP1, IHH, IL15, IL31RA, IL33R, IL6, INA, INHA, INSL6, IRX3, IRX5, ITIH1, ITPRID1, JAKMIP1, KCND3, KCNJ3, KIAA1549, KLHL38, KPNA7, L1TD1, LBP, LEAP2, LEF1, LIN7A, LIPH, LMCD1, LMOD1, LOC124903372, LRP1B, LRRTM1, LSM2, LYZ, MADD, MALRD1, MB, MED30, MFAP4, MISP, MME, MMP1, MRPL11, MRPL14, MT1X, MUC16, MUC2, MVB12A, MYCL, MYCN, MYH11, MYO16, MYO18B, NDUFB5, NEGR1, NHLH1, NMUR2, NOS1, NOX4, NPIPA9, NPIPB12, NPPC, NR4A1, NR4A2, NR4A3, NRCAM, NRSN1, NWD2, NXF3, OLFM3, OLR1, OMD, OR1F1, OR2AE1, OR2G6, PCSK1, PDE3B, PDIA2, PDLIM3, PGC, PIM1, PITX1, PLA2G2D, PLA2G5, PLCD4, PLD5, PLP1, PLPPR4, POF1B, POLR1H, POSTN, PRIM1, PROX1, PRSS3, PTPRH, PTPRN, PTPRT, QRICH2, RAB26, RAD54L2, RAPSN, RASGRF1, RBP4, RELCH, RGS8, RHBG, RHCG, RHOXF1, RIMBP2, RIMS1, RPL13, RPL18A, RPL8, RPS10, SCARA5, SCUBE2, SELENOM, SEMA3A, SERHL2, SERPINC1, SFRP4, SIX2, SLC16A12, SLC16A6, SLC1A2, SLC22A1, SLC22A11, SLC28A2, SLC6A3, SLC7A10, SLC7A11, SLC7A9, SLC9A3, SLPI, SLURP1, SNCG, SNPH, SNX19, SPINK1, SPP1, SSTR2, STAC2, STOML3, SULT1E1, SVOP, TAGLN, TBC1D13, TCF23, TCN1, TDRD12, TFF2, THBS2, THBS4, TIPE3, TM4SF1, TMEM119, TMEM14A, TMEM18, TNFRSF19, TNNT1, TP73, TPM1, TRDN, TRIL, TRIM17, TRIM71, TRIM72, TRPM3, TSPAN2, TUT7, TXK, UBE2QL1, UBXN8, UNC93A, VKORC1, VWA3A, WASHC1, WFDC8, WNK2, WNT2B, XDH, XG, ZGLP1, ZNF236, ZNF485, ZNF605, ZNF99, ZRSR2

Column: mmc1.xlsx-Table_S4-Unnamed_3
Genes (337): ABCB4, ABHD12B, ABRAXAS1, ABTB3, ACE2, ADAM33, ADAMTS15, ADAMTS19, ADAMTS5, ADAMTSL1, ADAP1, ADGRG2, AJAP1, AK8, AKR1B10, AKR1C1, ALDOC, ALKBH2, AMH, AMOT, ANG, ANGPTL8, AP1S2, APCDD1, ARL6IP6, ART3, ART4, ARX, ATF3, ATL2, ATP13A4, B3GALNT1, B3GAT1, B4GALNT2, BACE2, BAMBI, BDP1, BNIPL, BRINP1, C11orf86, C11orf96, C12orf57, C17orf107, C2orf68, C8orf33, C8orf82, CADM3, CALB2, CAPN8, CBR3, CCDC190, CCL19, CCN2, CDH17, CEL, CFAP74, CHCHD2, CLDN16, CLVS1, CMKLR2, CNST, CNTN3, COL11A1, COQ8A, CORO2A, CPS1, CR1L, CRISPLD2, CRP, CRTAC1, CSMD3, CSRP1, CST1, CTNNA2, CUX2, CXCL13, CXCL9, CYP26A1, CYP2C18, CYP2C9, CYP3A4, CYP4B1, DDIT4L, DEFA5, DIO1, DKK1, DKK4, DNAH10, DNAI3, DOC2A, DPT, ECM1, EEF1A2, EFCAB13, EGR4, EIF2A, ENHO, EPPIN, ERVMER34-1, ESRRB, EXOSC5, FAM133A, FAM184B, FAM3D, FASLG, FDXR, FGA, FGF14, FGF19, FGF9, FIBIN, FILIP1, FMO3, FNIP2, FOS, FOSB, FOXD1, FOXH1, FOXS1, GABBR2, GABRA3, GADD45B, GALNT15, GBP5, GMPR, GNLY, GOLGA8R, GPC3, GPR183, GPR83, GRIN2B, GRIN3A, GSC, GTSF1, HEATR4, HES7, HHIP, HILPDA, HLA-G, HOXC4, HOXC6, HOXC8, HOXC9, HP, HPGD, HPR, HSD17B6, HSD17B8, HTR2A, IFNG, IGFBP1, IHH, IL15, IL31RA, IL33R, IL6, INA, INHA, INSL6, IRX3, IRX5, ITIH1, ITPRID1, JAKMIP1, KCND3, KCNJ3, KIAA1549, KLHL38, KPNA7, L1TD1, LBP, LEAP2, LEF1, LIN7A, LIPH, LMCD1, LMOD1, LOC124903372, LRP1B, LRRTM1, LSM2, LYZ, MADD, MALRD1, MB, MED30, MFAP4, MISP, MME, MMP1, MRPL11, MRPL14, MT1X, MUC16, MUC2, MVB12A, MYCL, MYCN, MYH11, MYO16, MYO18B, N4BP1, NDUFB5, NEGR1, NHLH1, NMUR2, NOS1, NOX4, NPIPA9, NPIPB12, NPPC, NR4A1, NR4A2, NR4A3, NRCAM, NRSN1, NWD2, NXF3, OLFM3, OLR1, OMD, OR1F1, OR2AE1, OR2G6, PCSK1, PDE3B, PDIA2, PDLIM3, PGC, PIM1, PITX1, PLA2G2D, PLA2G5, PLCD4, PLD5, PLP1, PLPPR4, POF1B, POLR1H, POSTN, PRIM1, PROX1, PRSS3, PTPRH, PTPRN, PTPRT, QRICH2, RAB26, RAD54L2, RAPSN, RASGRF1, RBP4, RELCH, RGS8, RHBG, RHCG, RHOXF1, RIMBP2, RIMS1, RPL13, RPL18A, RPL8, RPS10, SCARA5, SCUBE2, SELENOM, SEMA3A, SERHL2, SERPINC1, SFRP4, SIX2, SLC16A12, SLC16A6, SLC1A2, SLC22A1, SLC22A11, SLC28A2, SLC6A3, SLC7A10, SLC7A11, SLC7A9, SLC9A3, SLPI, SLURP1, SNCG, SNPH, SNX19, SPINK1, SPP1, SSTR2, STAC2, STOML3, SULT1E1, SVOP, TAGLN, TBC1D13, TCF23, TCN1, TDRD12, TFF2, THBS2, THBS4, TIPE3, TM4SF1, TMEM119, TMEM14A, TMEM18, TNFRSF19, TNNT1, TP73, TPM1, TRDN, TRIL, TRIM17, TRIM71, TRIM72, TRPM3, TSPAN2, TUT7, TXK, UBE2QL1, UBXN8, UNC93A, VKORC1, VWA3A, WASHC1, WFDC8, WNK2, WNT2B, XDH, XG, ZGLP1, ZNF236, ZNF485, ZNF605, ZNF99, ZRSR2
